Gene lists read by software from the paper's tables and supplementary files (Rummagene). Names were converted to human gene symbols, whatever the organism studied; row order is not kept.

Genes (40): CYP1B1, PDPK1, IGF1R, CALM1, PTK2B, AHR, NOS2, PTGS1, CYP11B1, PTGS2, KIT, ESR2, CYP1A1, CYP2C19, SRC, MMP9, CYP11B2, PIK3CA, CYP19A1, FLT3, CYP3A4, CBR1, CYP17A1, CYP2C9, AR, EGFR, INSR, PIK3CB, ALOX15, PTPN1, SYK, MMP2, ALOX5, ESR1, CYP1A2, HSD17B2, MTOR, HSD17B1, RAF1, MAOA
Column: medi-104-e44489.nxml-Table_1-Gene

Paper: PMC12419274
